Paper: PMC10187340
Gene lists read by software from the paper's tables and supplementary files (Rummagene). Names were converted to human gene symbols, whatever the organism studied; row order is not kept.

Column: media-2.xlsx-Table_S4_Rare_genes-Gene
Caption: identifying 1,285 more gene-phenotype associations at the same FDR (Fig. 1A, Fig. S1, and **Table S4**)
Genes (1319): A1CF, ABCA1, ABCA13, ABCA6, ABCA7, ABCB1, ABCB10, ABCB11, ABCB4, ABCB6, ABCC2, ABCC3, ABCC6, ABCG1, ABCG2, ABCG5, ABCG8, ABHD17A, ABT1, ACAN, ACER2, ACKR2, ACKR5, ACO1, ACTN1, ACTR8, ACVR1, ACVRL1, ADAMTS10, ADAMTS17, ADAMTS3, ADAMTS6, ADAMTS8, ADAMTS9, ADAMTSL2, ADCY5, ADCY6, ADGRV1, ADH1A, ADIPOR1, ADIPOR2, ADRB1, ADSS2, AEBP1, AFF1, AFG3L2, AGO3, AGRN, AHNAK, AHSP, AKAP6, AKAP9, AKIRIN1, AKR1C4, AKT1, ALB, ALDH1L1, ALOX15, ALPI, ALPL, AMD1, AMER2, AMN1, AMOTL2, AMPD3, AMY1A, ANGPTL1, ANGPTL2, ANGPTL3, ANGPTL4, ANK1, ANKH, ANKRD11, ANKRD12, ANKS3, ANLN, ANO5, ANTXR1, AOC3, AP3B1, APBB1IP, APCS, APEH, APOA1, APOA5, APOB, APOBEC1, APOC3, APOE, ARCN1, ARF1, ARG1, ARHGAP1, ARHGAP10, ARHGAP15, ARHGAP17, ARHGAP18, ARHGAP21, ARHGAP45, ARHGDIB, ARHGEF15, ARHGEF18, ARID3C, ARRB1, ASGR1, ASIC4, ASXL1, ATAD2, ATG4C, ATM, ATP13A3, ATP2A1, ATP2A3, ATP6V0A1, ATP6V0B, ATP7B, ATP8B2, ATR, AVPI1, AXL, B4GALNT3, B4GALT1, B4GALT4, BAD, BAK1, BAMBI, BAP1, BAZ1A, BAZ2A, BCL2L1, BIN2, BIRC2, BIVM, BLTP1, BLTP2, BLVRB, BLZF1, BMP5, BOD1L1, BRIP1, BRME1, BRMS1, BST1, BTBD19, BTBD7, BTG2, C10orf71, C10orf88, C19orf38, C1orf210, C2orf42, C2orf72, C2orf76, C5AR1, CA1, CACNA1D, CAD, CADPS2, CALB2, CALCB, CALR, CAPN15, CARD10, CASR, CAVIN2, CBL, CBLB, CBX5, CCAR1, CCBE1, CCDC102A, CCDC124, CCNA2, CCND3, CCNF, CCR2, CCRL2, CCT2, CCT4, CCT6A, CD163, CD226, CD36, CD37, CD68, CDC14A, CDC34, CDC42BPA, CDK18, CDK6, CDKL4, CDKN1B, CDKN2A, CELF6, CELSR3, CEMIP2, CENPV, CEP350, CERK, CERS6, CETP, CFAP96, CFL1, CFLAR, CFTR, CGN, CGNL1, CHD7, CHD8, CHEK1, CHEK2, CHP1, CHPF2, CHRNA6, CHST3, CHSY1, CHTF18, CHURC1, CIB1, CILK1, CISH, CKAP2, CKAP2L, CLC, CLDN10, CLEC3A, CLEC4M, CLK3, CLPX, CLSPN, CNKSR3, CNN3, CNNM3, CNNM4, CNPY2, COL18A1, COL1A1, COL1A2, COL21A1, COL24A1, COL27A1, COL4A1, COL4A3, COL4A4, COL5A3, COL6A2, COL8A2, COLGALT2, COQ10B, COQ8A, COX17, CP, CPD, CPOX, CPS1, CPZ, CRAMP1, CREB3L3, CRHBP, CRISPLD1, CRISPLD2, CRLF3, CRP, CRYM, CSF1R, CSF3R, CSNK1E, CST3, CST7, CTPS1, CTSB, CTSD, CTTNBP2NL, CUBN, CUL3, CUZD1, CXCL2, CXCR2, CXCR4, CXXC1, CYP19A1, CYP24A1, CYP26B1, CYP27B1, CYP2R1, CYP7A1, CYP8B1, DAAM2, DAPK1, DCAF8, DCHS1, DCLRE1B, DCUN1D5, DDR2, DDT, DDX50, DENND2C, DENND4A, DENND4B, DENND4C, DGAT2, DGKA, DGKB, DGKD, DGKZ, DHCR7, DIAPH1, DIDO1, DIP2B, DISP1, DLC1, DLK1, DNAJA1, DNAJA4, DNAJB9, DNAJC3, DNALI1, DNMT3A, DOCK5, DOCK6, DOCK8, DOK1, DPF1, DPP4, DPP9, DPYSL5, DSC1, DSP, DTL, DUSP6, DYNC2H1, DYNLRB2, DYSF, E2F2, E2F4, E2F6, E2F8, ECE1, ECT2, EDEM1, EDEM2, EDEM3, EEF2, EFEMP2, EGLN1, EGLN2, EHD3, EIF2AK1, EIF2B2, EIF3E, EIF3M, EIF4E1B, EIF5B, EIF6, ELOVL7, ELP3, EML3, EML4, ENG, ENPP1, ENTREP1, EP400, EPB41, EPB42, EPG5, EPO, EPOR, EPX, ERBB4, ERBIN, ERFE, ERN1, ERO1B, EXOC3L2, EXOC3L4, EXT1, EXTL3, FAM117A, FAM76A, FAM78B, FAM89B, FAP, FAR1, FAU, FBL, FBLN5, FBN1, FBN2, FBRSL1, FBXL12, FBXO17, FBXW12, FBXW5, FCGR2B, FCGRT, FCRLB, FECH, FER, FERMT3, FES, FGB, FGF19, FGF2, FGF23, FGFR3, FIBIN, FKBP11, FLCN, FLG, FLNB, FLNC, FLOT2, FLT3, FLT3LG, FNIP1, FNTB, FOXA3, FOXJ3, FREM1, FREM2, FRS2, FRYL, FRZB, FSIP1, FTL, FTO, FUT7, G3BP1, G6PC1, G6PC2, GABBR2, GAK, GALNT2, GALNT4, GALNT5, GALNT9, GARIN5A, GAS6, GATD3, GATM, GBA1, GC, GCGR, GCK, GCKR, GCM2, GCN1, GDF11, GEM, GFI1B, GFPT2, GFUS, GGT1, GH1, GHR, GHRH, GHRHR, GHSR, GIGYF1, GIPR, GLRA3, GLRX5, GLS2, GLUD1, GMPR, GNAS, GNB1, GNGT2, GOT1, GP1BA, GP1BB, GP5, GP9, GPAM, GPATCH11, GPATCH8, GPCPD1, GPLD1, GPR149, GPR75, GPS1, GPT, GPX8, GRAP2, GREB1, GRHL3, GRK2, GRK3, GRK5, GRK6, GSKIP, GSX1, GTF2E1, GTF2H1, GTF3C3, GTPBP2, GUCY1A1, GYG1, GYPA, H2AC14, H2AC6, H2BC13, H3-3B, H3C2, HAL, HAMP, HAUS6, HBA1, HBA2, HBB, HBM, HBS1L, HDHD5, HEATR6, HECTD1, HELZ, HELZ2, HEMGN, HERC1, HFE, HGF, HGFAC, HGS, HHIP, HHIPL1, HHIPL2, HK1, HMBS, HMCN1, HMG20B, HMGA2, HMGCR, HMHB1, HNF1A, HNF4A, HOXA6, HPN, HS3ST1, HSCB, HSD11B2, HSD17B2, HSP90B1, HSPA2, HSPA9, HSPB1, HSPBP1, HTRA1, HTT, HYAL2, ICAM3, ICE1, IDI2, IER5, IFNA17, IFRD2, IGDCC4, IGF1, IGF1R, IGF2BP2, IGF2R, IGFALS, IGFBP3, IGFBP6, IGLL5, IGSF6, IHH, IL11, IL11RA, IL17RA, IL21R, IL33, IL5, IL6, IL9, ILF3, ILK, ING4, INPP4B, INPPL1, INSL6, INSR, INSRR, IQCB1, IQGAP2, IRF2BPL, IRF8, IRS1, ISCU, ITGA1, ITGA2B, ITGA4, ITGA9, ITGAL, ITGAM, ITGB3, ITK, ITPR2, ITPRID2, JAK2, JAKMIP1, JMY, JPH3, KANK1, KAT2B, KBTBD2, KBTBD6, KBTBD7, KCNA7, KCNJ1, KCNJ5, KCNT2, KDM5A, KDM5B, KEAP1, KIAA1614, KIAA1755, KIF13B, KIF15, KIF1C, KITLG, KL, KLF1, KLHL11, KLHL17, KLHL36, KLHL9, KLRF1, KMT5C, KPNA2, KRAS, KRT75, KSR2, LARS2, LCAT, LCMT1, LCNL1, LCORL, LDLR, LDLRAD2, LDLRAP1, LEMD3, LGR4, LIN7A, LIPA, LIPC, LIPG, LMNA, LMOD2, LMX1B, LOC128071547, LOXL1, LOXL2, LOXL3, LPA, LPL, LRCH1, LRCOL1, LRIG3, LRP2, LRP4, LRP5, LRRC14, LRRC18, LRRC53, LRRC58, LRRC8D, LSM5, LTBP1, LTBP2, LTBP3, LTN1, LTO1, LY6G5B, LY6G6C, LY75, LY75-CD302, LYZL2, LZTR1, MAP3K11, MAPKAP1, MARCHF8, MARK3, MBOAT7, MC3R, MC4R, MDFIC, ME3, MED17, MEN1, MEP1A, MFRP, MFSD12, MFSD2B, MIB1, MICAL2, MKI67, MKRN3, MOB3C, MOBP, MON2, MPIG6B, MPL, MPO, MPRIP, MRAP2, MRPL18, MRPS7, MS4A4E, MSR1, MSTN, MT1F, MTERF1, MTHFD1, MTHFD1L, MTSS2, MTTP, MYBPC3, MYBPHL, MYCBP2, MYD88, MYH2, MYH7, MYH9, MYL2, MYLIP, MYO1B, MYO9B, MYT1, N4BP1, NAALADL2, NACA, NBEAL2, NCBP2, NCLN, NCOR1, NDOR1, NDST2, NDUFB8, NECAP1, NEK9, NEU2, NEUROD1, NEUROD4, NF1, NFASC, NFATC1, NFE2, NHLH1, NIM1K, NINL, NLGN2, NLRC3, NLRC5, NLRP3, NNT, NOS3, NOX4, NPC1, NPC1L1, NPPA, NPPC, NPR1, NPR2, NPR3, NR0B2, NR1H3, NR1H4, NR1I2, NR1I3, NR2F6, NR5A1, NR5A2, NRG4, NRXN2, NSD1, NT5C2, NT5DC3, NUP155, NYNRIN, OBSCN, OCA2, OGDHL, OGG1, OLAH, ONECUT1, OPALIN, OR11G2, OR2A14, OR2M4, OR51Q1, OR6T1, ORMDL3, OS9, OSBP, OTULINL, P4HA1, P4HTM, PACSIN2, PANX1, PAPPA, PAPPA2, PAQR9, PARN, PARP10, PATZ1, PCDH12, PCDHB3, PCGF5, PCK1, PCNA, PCNX3, PCSK1, PCSK5, PCSK6, PCSK9, PDCD4, PDE10A, PDE3B, PDE5A, PDGFRB, PDIA2, PDLIM1, PDXK, PDZK1, PEAR1, PELO, PFAS, PFKL, PFKM, PGAP6, PHAX, PHETA2, PHF1, PHF19, PHIP, PI4KA, PIEZO1, PIEZO2, PIK3C3, PIK3R4, PITX1, PKD1, PKD2, PKHD1, PKLR, PKN1, PKN2, PKP2, PLA2G12A, PLA2G12B, PLCD1, PLCD3, PLCE1, PLD1, PLEK2, PLEKHA7, PLEKHO2, PLG, PLIN1, PLIN3, PLOD1, PLOD2, PLPP1, PLTP, PLVAP, PLXNA1, PLXNA4, PLXNB2, PM20D1, PMM2, PODXL, POLA2, POLB, POLD1, POLE, POLI, POLR3A, POLR3B, POMC, POPDC3, POR, POU1F1, PPARA, PPARD, PPARG, PPARGC1B, PPM1B, PPM1J, PPOX, PPP1R15A, PPP2R3A, PPP2R5C, PPP5C, PPY, PRC1, PRDM10, PRDM11, PRG2, PRICKLE1, PRKDC, PRKG2, PRPSAP1, PRR22, PRSS56, PSEN1, PSME4, PTEN, PTK2, PTPN1, PTPN11, PTPN14, PTPN3, PTPN5, PTPN6, PTPN9, PTPRA, PTPRG, PTPRH, PTPRJ, PTPRK, PTPRR, PTRHD1, PUS7, PYGB, QRSL1, QSER1, R3HDM4, RAB31, RAB3IL1, RAI1, RAP1GAP2, RASA2, RASA3, RASAL3, RASGRP2, RBKS, RBL1, RBM47, RC3H1, RCAN1, RCC1, REN, RERG, RFC1, RFC2, RGPD3, RGS6, RHAG, RHCE, RHD, RHOA, RHOF, RIC1, RIN2, RIN3, RIPOR3, RLN3, RNF10, RNF169, RNF187, RNF20, RNF207, RNF7, RNMT, RNPEPL1, ROBO1, ROCK1, RPE65, RPL32, RPL5, RPS18, RRAD, RRAGC, RRBP1, RRM1, RRM2, RRP12, RSBN1L, RSF1, RSPH4A, RTEL1, RTTN, RUNX1, RXRA, RXRG, S100PBP, S1PR1, S1PR4, SAMD4A, SAMHD1, SBF2, SBNO2, SCAMP2, SCAP, SCARB1, SCARF1, SCARF2, SCMH1, SCN5A, SCUBE1, SCUBE3, SEC16B, SEC23B, SEC23IP, SEPTIN10, SERPINA1, SERPINF2, SERPING1, SERPINH1, SETX, SF3A3, SF3B1, SFR1, SGMS2, SGPL1, SH2B3, SH3TC1, SHBG, SHMT1, SIGIRR, SIGLEC1, SIK3, SIM2, SIPA1, SIRPB2, SKP2, SLC10A2, SLC12A1, SLC12A3, SLC12A7, SLC13A1, SLC13A5, SLC16A1, SLC1A4, SLC22A12, SLC22A2, SLC22A23, SLC22A3, SLC22A5, SLC22A7, SLC23A2, SLC25A11, SLC25A37, SLC25A45, SLC2A9, SLC30A7, SLC30A8, SLC34A1, SLC34A3, SLC38A4, SLC38A8, SLC39A5, SLC39A9, SLC47A1, SLC48A1, SLC4A1, SLC5A2, SLC5A3, SLC6A19, SLC6A2, SLC6A9, SLC7A9, SLCO1B1, SLCO1B3, SLCO1B3-SLCO1B7, SLFN14, SLX4, SMAD3, SMAD6, SMAD9, SMARCD2, SMC3, SMG1, SMOC1, SMOC2, SMOX, SMPD1, SMURF2, SNAP47, SNED1, SNX8, SNX9, SOCS1, SOCS3, SOCS5, SORL1, SOS1, SOST, SOX18, SP1, SP7, SPATA31A3, SPHK1, SPHK2, SPNS2, SPP2, SPPL2C, SPRED2, SPRY1, SPRYD4, SPSB1, SPTA1, SPTB, SRRM1, SRSF2, SSH2, SSTR5, ST3GAL3, ST6GALNAC4, STAB1, STAB2, STAT2, STAT6, STK10, STK35, STK38, STK40, STON2, STRN, STUB1, SUPT16H, SUPT5H, SURF4, SVEP1, SYNJ1, SYNJ2, SYNJ2BP, TACR3, TADA1, TAF4B, TANGO2, TAOK1, TBC1D10C, TBC1D14, TBC1D22B, TBC1D2B, TBC1D4, TBCA, TBK1, TCF12, TCF19, TCF20, TEKT4, TENM3, TENT2, TENT5A, TENT5C, TERF1, TERT, TESK2, TET1, TET2, TF, TFCP2L1, TFDP2, TFR2, TFRC, TG, TGFA, TGFB3, THAP12, THBS3, THBS4, THEMIS2, THPO, TIE1, TIGD5, TIMD4, TIMELESS, TIPE2, TJP1, TJP2, TK1, TLR4, TM6SF2, TMBIM4, TMC4, TMC8, TMCC2, TMEM243, TMEM80, TMEM94, TMPPE, TMPRSS6, TNFRSF11B, TNFRSF13B, TNFRSF17, TNFSF10, TNFSF11, TNFSF13, TNK2, TNNI3, TNPO3, TNRC18, TNRC6B, TNXB, TP53RK, TPM4, TPST2, TPT1, TPTEP2-CSNK1E, TRABD, TRANK1, TRAPPC8, TRIB1, TRIM10, TRIM44, TRIM58, TRIM68, TRIM74, TRIP11, TRPC4AP, TRPM7, TRRAP, TSHR, TSLP, TSNAX, TSSK3, TTC8, TTLL5, TTN, TTYH2, TUBA4A, TUBB1, TUBB4B, TVP23C-CDRT4, TYMP, TYROBP, UBE2N, UBE2Z, UBP1, UBR2, UCKL1, UGT1A1, UGT1A10, UGT1A3, UGT1A4, UGT1A5, UGT1A6, UGT1A7, UGT1A8, UGT1A9, UGT2A3, UHRF1, UHRF2, UMPS, UQCR10, UQCRH, USP10, USP30, USP32, USP38, USP47, USP50, VCAM1, VEGFC, VPREB3, VPS13A, VPS13B, VPS72, VRTN, VSIR, VWF, WASHC4, WBP11, WDR19, WDR6, WDR76, WDR81, WDR83OS, WDTC1, WLS, WNT1, WNT7B, WNT8B, WNT9A, WWC2, XAF1, XDH, XKR4, XRCC2, XRN2, YAP1, ZBTB1, ZBTB10, ZBTB11, ZBTB18, ZBTB40, ZBTB42, ZBTB7C, ZC3H14, ZC3H7B, ZCWPW2, ZFAT, ZFPM1, ZHX3, ZMAT5, ZNF12, ZNF236, ZNF264, ZNF286A, ZNF316, ZNF324, ZNF462, ZNF469, ZNF518A, ZNF613, ZNF619, ZNF627, ZNF652, ZNF740, ZNF770, ZNF799, ZNF800, ZNFX1, ZSCAN1, ZSWIM2, ZSWIM3, ZYG11B

Column: media-2.xlsx-Table_S7_UKB-OMIM_matches-Gene
Caption: identifying 1,285 more gene-phenotype associations at the same FDR (Fig. 1A, Fig. S1, and **Table S4**)
Genes (764): ABCA1, ABCB1, ABCB11, ABCB4, ABCC2, ABCC6, ABCC9, ABCG2, ABCG5, ABCG8, ACAN, ACHE, ACP4, ACTN1, ACVR1, ADAM17, ADAMTS10, ADAMTS17, ADAMTS3, ADAMTSL2, ADAR, ADCY3, ADCY5, ADCY6, ADGRV1, ADH1B, ADNP, ADRB1, AEBP1, AGRN, AKAP9, AKT1, AKT2, ALAS2, ALB, ALK, ALOXE3, ALPK3, ALPL, ANAPC1, ANGPTL3, ANGPTL4, ANK1, ANKH, ANKRD11, ANLN, ANO6, APOA1, APOA5, APOB, APOC3, ARCN1, ARF1, ARFGEF2, ARHGEF10, ARHGEF18, ARHGEF2, ART4, ASH1L, ASPA, ASS1, ASXL1, ATAD1, ATG7, ATP11A, ATP11C, ATP13A2, ATP2A1, ATP2C1, ATP6V0A2, ATP6V1B2, ATP6V1E1, ATP7B, ATR, BACH1, BAP1, BBIP1, BCKDK, BDP1, BHLHA9, BICC1, BLTP1, BNC2, BPGM, CACNA1B, CACNA1D, CACNA1H, CAD, CALCR, CALR, CAMK2G, CAPN15, CARD8, CASR, CCBE1, CCDC174, CCM2, CCND1, CCNF, CCR2, CD36, CDAN1, CDC14A, CDK4, CDKN1B, CEBPA, CEBPE, CENPE, CENPF, CETP, CFAP91, CFTR, CHD2, CHD3, CHEK2, CHN2, CHP1, CHSY1, CIB1, CKAP2L, CLC, CLCF1, CLDN10, CLDN14, CLPX, CNNM4, CNP, CNTNAP1, COCH, COG5, COL12A1, COL18A1, COL1A1, COL27A1, COL2A1, COL4A1, COL4A3, COL4A4, COL5A1, COL6A1, COL8A2, COLEC11, COLGALT1, COLQ, COMT, CORO1A, COX6A1, CP, CPOX, CPSF1, CPT1A, CRB1, CREB3L1, CREB3L3, CSF1R, CSF2RB, CSF3R, CST3, CTBP1, CTDP1, CTPS1, CTSD, CUBN, CUL3, CXCL12, CXCR2, CXCR4, CYCS, CYP11B1, CYP24A1, CYP2A6, CYP2R1, DAAM2, DAG1, DARS1, DCAF17, DCAF8, DCHS1, DDR2, DEGS1, DENND5A, DHCR7, DHX38, DICER1, DIP2B, DLL3, DNAJB11, DNAJC3, DNASE1, DNM1L, DNM2, DNMT3A, DNMT3B, DOCK2, DOCK6, DOCK8, DOK1, DSG2, DUSP6, DYNC1H1, DYNC2H1, DYRK1B, ECE1, EEF1A2, EFEMP2, EGF, EGLN1, EHBP1, EIF2AK1, EIF2AK4, EIF2B2, EIF2B4, EIF2B5, EIF3F, EIF5A, ENG, ENPP1, ENTPD1, EPAS1, EPB41, EPB42, EPG5, EPHA2, EPHB4, EPHX2, EPX, ERBB2, ERBB3, ERF, ESR1, ETV6, EXOC2, EXT1, EXTL3, F7, FADS3, FAM20A, FANCM, FAR1, FBLN5, FBN1, FBN2, FBXL4, FBXO38, FGA, FGB, FGD1, FGF2, FGF23, FGFR3, FLCN, FLG, FLI1, FLT3, FNIP1, FREM1, FRZB, FTO, FXYD2, FYCO1, G6PD, GABBR2, GAD1, GANAB, GATA1, GATAD2B, GATM, GBA1, GBF1, GCGR, GCK, GCKR, GCM2, GCSH, GDF11, GDF2, GDF5, GFI1, GFI1B, GFRA1, GGT1, GH1, GHR, GHRHR, GHSR, GJA3, GLE1, GLIS2, GLMN, GLS, GLUD1, GNA11, GNAL, GNB1, GOT1, GP1BA, GP1BB, GP9, GPAA1, GRHL2, GRHPR, GTPBP2, GYG1, H3-3B, H4C3, HACE1, HAL, HBA1, HBA2, HBB, HCN4, HERC1, HGF, HK1, HMBS, HMCN1, HMGA1, HMGA2, HNF1B, HNF4A, HNRNPA1, HPD, HRAS, HSD17B4, HSPA9, HSPG2, HTRA1, HTRA3, HTT, ICAM1, IDH3A, IFIH1, IFITM5, IFNAR2, IFNGR1, IGF1, IGF1R, IGF2BP2, IGF2R, IGFALS, IHH, IL11RA, IL17RA, IL21R, IL6R, IMPDH2, INSR, INTS1, IQCB1, IRF2BP2, IRF9, IRS1, ISCU, ITGA2B, ITGA6, ITGB3, ITK, ITPR2, JAGN1, JAK2, KANK1, KCNA4, KCNB1, KCNJ2, KCNJ5, KCNN2, KCNT2, KCNV2, KCTD17, KDM4B, KDM5B, KEL, KITLG, KIZ, KLF1, KLHL24, KLHL3, KLHL7, KMT2D, KMT2E, KRAS, KRT75, LARS2, LCAT, LCP2, LDLR, LEMD3, LINGO1, LIPC, LMF1, LMOD3, LMX1B, LOX, LOXL1, LOXL3, LPA, LPL, LRP1, LRP2, LRP4, LRP5, LRPPRC, LRRC32, LTA, LTBP1, LTBP2, LYST, MAB21L2, MAN2B1, MARVELD2, MASP1, MBOAT7, MC4R, MCM6, MDM4, MED17, MEGF10, MEGF8, MEIOB, MEN1, MERTK, MFAP5, MFF, MFSD2A, MGAT2, MIB1, MKRN3, MMP1, MMP14, MPL, MRAP2, MSH5, MSR1, MST1R, MSTN, MTHFD1, MTOR, MTTP, MYBPC1, MYBPC3, MYD88, MYH11, MYH2, MYH3, MYO1C, MYO9B, NEB, NECAP1, NEFL, NF1, NFASC, NNT, NOTCH2, NOTCH3, NPC1, NPC1L1, NPHP3, NPPA, NPR2, NPR3, NPRL3, NR0B2, NR5A1, NSD1, NSD2, NSMCE2, NT5C2, NTHL1, NUP155, OCA2, OGDHL, OGG1, ORC1, P4HA2, P4HTM, PABPN1, PACS2, PADI3, PANX1, PAPPA2, PBRM1, PCCB, PCDH12, PCSK1, PCSK9, PDE10A, PDE1C, PDE6B, PDGFRB, PDSS1, PDX1, PDXK, PFKM, PGAM2, PGAP2, PGAP3, PHF21A, PHIP, PIEZO1, PIEZO2, PIK3CA, PIK3CD, PIK3CG, PITX1, PKD1, PKD2, PKHD1, PKLR, PKP2, PLAG1, PLCB1, PLCB4, PLD1, PLG, PLIN1, PLTP, PLVAP, PMFBP1, PMM2, PMVK, POLD1, POLE, POLR3A, POMC, PON1, POPDC1, POT1, PPARA, PPARG, PPP2R1A, PPP2R5D, PREPL, PRF1, PRICKLE1, PRKACB, PRKDC, PRKG2, PRLR, PROP1, PRPH, PRRX1, PSAP, PSTPIP1, PTCH2, PTEN, PTGDR, PTGER2, PTH, PTPN1, PTPN11, PTPN14, PTPRJ, PTS, PXDN, PXN, QRSL1, RAG1, RASGRP2, RAX, RC3H1, RHAG, RHCE, RIF1, RNF216, ROBO2, ROR2, RPA1, RPE65, RPL5, RPS26, RPS7, RTEL1, RTN2, RTTN, RUNX2, RYR1, S1PR2, SAG, SASH1, SATB2, SBF2, SCARB1, SCN10A, SCN11A, SCN8A, SCUBE3, SEC23B, SEC24D, SELENBP1, SELENON, SEMA6B, SERPINA1, SERPINB6, SERPINF2, SERPING1, SERPINH1, SETD1A, SETX, SF3B1, SFXN4, SH2B3, SH3PXD2B, SHOX, SIK3, SKI, SLC10A2, SLC12A1, SLC12A3, SLC12A5, SLC13A5, SLC16A1, SLC1A1, SLC1A4, SLC20A2, SLC22A12, SLC22A5, SLC25A11, SLC2A9, SLC30A8, SLC34A1, SLC34A3, SLC35D1, SLC39A5, SLC4A1, SLC5A2, SLC6A19, SLC6A6, SLC7A7, SLC7A9, SLCO1B1, SLCO1B3, SLFN14, SLX4, SMAD1, SMAD2, SMAD3, SMAD6, SMARCD2, SMC3, SMG9, SMOC2, SMPD1, SNIP1, SNX10, SNX14, SOCS1, SOS1, SOST, SOX18, SPEG, SPG21, SPG7, SPIDR, SPNS2, SPRED1, SPTA1, SPTB, SPTBN1, SPTBN2, SPTLC2, SQSTM1, SREBF1, SRP72, SSBP1, STK4, STUB1, SUMO4, SUPT16H, SUZ12, SYNGAP1, SYNJ1, TAF4B, TAF6, TAL1, TAL2, TALDO1, TANGO2, TAOK1, TBC1D2B, TBC1D4, TBP, TBX15, TBX2, TCF12, TCF20, TCTN2, TDRD7, TEAD1, TENM4, TERT, TET2, TFR2, TFRC, TGFB3, THBS2, THPO, THRA, THRB, TJP2, TLL1, TMC8, TMEM132E, TMEM165, TMPRSS6, TNFAIP3, TNFRSF10B, TNFRSF11B, TNFRSF13B, TNFSF11, TNRC6B, TNXB, TOP2B, TP53, TP53RK, TRAPPC11, TRIM32, TRIOBP, TRIP11, TRPS1, TSC1, TSEN54, TTC7A, TTC8, TTLL5, TTN, TUBA4A, TUBB1, TUBB4B, TWIST1, TYK2, TYMP, TYR, UGT1A1, UMOD, UMPS, UNC13D, UQCRQ, USH2A, VCAN, VEGFC, VKORC1, VPS11, VPS13B, VPS33B, VWF, WASHC4, WASHC5, WBP11, WDR1, WDR19, WDR81, WIPI2, WNT1, WNT4, XDH, XRCC1, XRCC2, ZBTB16, ZIC1, ZNF407, ZNF526, ZNF644, ZNFX1, ZP3

Column: media-2.xlsx-Table_S8_Genes_for_evaluation-Gene
Caption: identifying 1,285 more gene-phenotype associations at the same FDR (Fig. 1A, Fig. S1, and **Table S4**)
Genes (63): ABCA1, ABCB11, ABCB4, ABCG2, ADAMTS17, ALB, ALPL, ANGPTL3, ANGPTL4, ANK1, APOA1, ASGR1, B4GALNT3, CAD, CASR, CD36, CETP, CLDN10, CRP, CST3, ENPP1, EXOC3L4, FCGRT, GCK, GGT1, GOT1, GP1BB, GPLD1, GPT, HBB, IFRD2, IGFALS, IHH, IQGAP2, ITGA2B, JAK2, LCAT, LDLR, LIPC, LIPG, LPL, LRP2, MPL, NPC1L1, NPR2, NR1H3, PAPPA2, PCSK9, PFKM, RHAG, RHOF, SCARB1, SCUBE3, SH2B3, SHBG, SLC22A12, SLC2A9, SLC34A3, TMPRSS6, TUBB1, UGT1A1, ZFAT, ZNF12

Column: media-2.xlsx-Table_S9_Gene-phenotype_pairs-Gene
Caption: identifying 1,285 more gene-phenotype associations at the same FDR (Fig. 1A, Fig. S1, and **Table S4**)
Genes (68): ABCA1, ABCB10, ABCB11, ABCG2, ADAMTS10, ADAMTS17, ADAMTSL2, ALPL, ASGR1, ATRNL1, CA1, CAD, CASR, CD36, CDK6, CETP, COL4A3, DGKB, DTL, ENPP1, FBN1, FCGRT, GCK, GFI1B, GOT1, GP1BB, GPLD1, GPT, HTRA1, IGF1R, IGFALS, IHH, JAK2, KLF1, LCAT, LDLR, LIPC, LIPG, LPA, LRP2, LTBP1, MPL, NF1, NPR2, PAPPA2, PCSK9, PEAR1, PTCH2, RHAG, RIC8A, SBNO2, SCUBE3, SLC12A1, SLC22A12, SLC22A2, SLC2A9, SMAD6, TERT, TFCP2L1, TMPRSS6, TUBB1, UGT1A3, UGT1A4, UGT1A5, UGT1A7, UGT1A8, ZFAT, ZNF652

Column: media-2.xlsx-Table_S10_Rare_PRS_genes-Gene
Caption: identifying 1,285 more gene-phenotype associations at the same FDR (Fig. 1A, Fig. S1, and **Table S4**)
Genes (472): A1CF, ABCA1, ABCA6, ABCB10, ABCB11, ABCB4, ABCC2, ABCG2, ABCG5, ABCG8, ABHD12, ACAN, ACKR5, ACO1, ACTN1, ADAMTS10, ADAMTS17, ADAMTS3, ADAMTS6, ADAMTSL2, ADIPOR1, AGO2, AHNAK, AHSP, AKAP1, ALAS2, ALB, ALOX15, ALOXE3, ALPL, AMD1, AMPD3, ANGPTL2, ANGPTL3, ANGPTL4, ANK1, ANKH, ANKRD12, ANKS3, ANO5, ANTXR1, APCS, APEH, APOA1, APOA5, APOB, APOC3, APOE, ARHGAP10, ARHGAP15, ARHGAP18, ARHGAP4, ARHGAP45, ASGR1, ASXL1, ATP11C, ATP2A1, ATP6V0E1, ATR, AXL, B4GALNT3, B4GALT1, BAK1, BCL2L1, BIN2, BLTP1, BMP5, BRIP1, BTG2, CA1, CAD, CALR, CASR, CAVIN2, CBFA2T3, CBL, CCDC124, CCND3, CCNF, CCR2, CD226, CD36, CEP350, CETP, CGN, CGNL1, CHEK2, CHTF18, CKAP2L, CLDN10, CLEC10A, CLEC3A, CLPX, CLSPN, CNNM3, CNNM4, CNPY2, COL1A1, COL27A1, COL4A3, COL4A4, COL4A5, COL8A2, COLGALT2, COQ8A, CPD, CPS1, CREB3L3, CRISPLD1, CRISPLD2, CRLF3, CRP, CSF3R, CST3, CTSD, CUBN, CXCL2, CXCR2, CXCR4, CYP26B1, CYP27B1, CYP2R1, DDR2, DENND4B, DENND4C, DGAT2, DGKD, DHCR7, DHX38, DIAPH1, DISP1, DOCK5, DOCK8, DPP9, DTL, E2F4, E2F8, ECE1, ECT2, EDEM1, EDEM3, EGLN1, EGLN2, EIF2AK1, EIF2B2, EIF3M, ELOVL7, EML3, EML4, ENPP1, EPB41, EPB42, EPO, EPOR, ERBIN, EXOC3L4, FAM117A, FAR1, FBLN5, FBN1, FBN2, FBXO17, FCGR2B, FCGRT, FES, FGF2, FGF23, FGFR3, FIBIN, FLG, FLNB, FLT3, FLT3LG, FOXA3, G6PC1, G6PC2, GAK, GAS6, GATA1, GATM, GC, GCK, GDF11, GEM, GFI1B, GFPT2, GGT1, GH1, GHR, GHRH, GHRHR, GHSR, GIGYF1, GJB1, GLRX5, GMPR, GNB1, GOT1, GP1BA, GP1BB, GP9, GPAM, GPLD1, GPT, GRK6, GUCY1A1, GYPA, HAL, HBA1, HBA2, HBB, HBM, HBS1L, HEATR6, HGF, HGFAC, HHIPL1, HK1, HMCN1, HMG20B, HMGA2, HNF1A, HNF4A, HPN, HSD17B2, HSPA9, HTRA1, IFRD2, IGF1R, IGF2BP2, IGFALS, IGFBP3, IGFBP6, IGLL5, IHH, IL17RA, IL5, INPPL1, INSL6, INSR, IQGAP2, IRS1, ITGA2B, ITGAL, ITGB3, JAK2, KCNA7, KCNJ1, KCNJ5, KDM5B, KLF1, KRAS, LCAT, LCORL, LDLR, LIPC, LIPG, LOXL2, LPA, LPL, LRP2, LRP5, LTN1, LY75, LZTR1, MAP3K11, MARCHF8, MC4R, MEP1A, MFSD2B, MOB3C, MPIG6B, MPL, MRC2, MRPL18, MYD88, MYLIP, MYO1B, MYO9B, NBEAL2, NF1, NIM1K, NLRP3, NOX4, NPC1, NPC1L1, NPR2, NPR3, NR1H3, NR1H4, NR1I2, NR1I3, NR2F6, NRK, NUTM2A, NYNRIN, OBSCN, ONECUT1, ORMDL3, PAPPA, PAPPA2, PARN, PCDH12, PCK1, PCSK1, PCSK5, PCSK6, PCSK9, PDE10A, PDE3B, PDZK1, PEAR1, PELO, PFKL, PFKM, PHEX, PI4KA, PIEZO1, PIK3C3, PKD1, PKHD1, PKLR, PLA2G12A, PLCD1, PLCD3, PLCE1, PLD1, PLEKHO2, PLG, PLIN1, PLPP1, PLTP, PNLDC1, POLE, PPARG, PRKG2, PRPSAP1, PTPN11, PTPRG, PTPRH, PTPRJ, R3HDM4, RASA2, RASA3, RASGRP2, RBL1, RBM47, RFC1, RHAG, RHCE, RHOF, RIN2, RIPOR3, RNF10, RNF20, RNPEPL1, RRAD, RRBP1, RRM1, RTEL1, RTTN, RUNX1, S1PR1, S1PR4, SBNO2, SCARB1, SCARF1, SCMH1, SCUBE3, SEC23B, SERPINF2, SERPINH1, SF3B1, SH2B3, SHBG, SIGIRR, SIGLEC1, SIM2, SLC12A1, SLC12A7, SLC22A12, SLC22A2, SLC22A3, SLC22A7, SLC2A9, SLC30A8, SLC34A1, SLC34A3, SLC39A5, SLC47A1, SLC4A1, SLC5A2, SLC5A3, SLC6A19, SLC6A2, SLC6A9, SLC7A9, SLCO1B1, SLCO1B3, SLFN14, SMAD6, SMOC1, SMOX, SNX8, SOD2, SPEM1, SPHK1, SPHK2, SPRED2, SPTA1, SPTB, SRSF2, SSTR5, STAB1, STAT6, STK10, STK38, SVEP1, SYNJ2, TADA1, TBC1D22B, TBC1D2B, TCF19, TENT5A, TENT5C, TERT, TET1, TET2, TF, TFR2, TFRC, TGFB3, THAP12, THBS3, THPO, TIE1, TIMD4, TIPE2, TK1, TM6SF2, TMC8, TMCC2, TMPRSS6, TNFRSF13B, TNFRSF17, TNFSF10, TNFSF13, TPM4, TRIM10, TRIM58, TRPM7, TSLP, TTN, TUBB1, TYMP, UBE2Z, UBR2, UGT1A1, UHRF1, VCAM1, VPS13A, WDR6, WDR81, WNT1, ZBTB7C, ZFAT, ZFP30, ZNF12, ZNF316, ZNF367, ZNF770, ZRSR2
